Paper: PMC6795468
Gene lists read by software from the paper's tables and supplementary files (Rummagene). Names were converted to human gene symbols, whatever the organism studied; row order is not kept.

Column: ppat.1008071.s005.docx-0-Common_upstream_regulators_inhibited_in_both_EBV_and_EBV-_tumors
Caption: were primarily identified as activators of expression, particularly in the EBV negative AGS tumors (**S1 Table**)  Predicted common and unique upstream regulators in gastric tumors vs cell lines.(DOCX)  Click here for additional data file
Genes (12): ATF4, CARM1, CREB1, EDN1, EGFR, FOXO1, HIF1A, KLF5, MAP2K1, MAP2K4, MET, PRKCE

Column: ppat.1008071.s005.docx-0-Upstream_regulators_uniquely_inhibited_in_EBV_gastric_tumors
Genes (23): CDKN1A, CHUK, CREM, DDIT3, EGR1, ELF4, EP300, EZH2, F2RL1, GAST, IGF1R, IPMK, IRS1, NFATC3, NOTCH1, NUPR1, PPRC1, RHOB, RPS6KA5, SRF, TEAD1, TGFA, YAP1

Column: ppat.1008071.s005.docx-0-Upstream_regulators_uniquely_inhibited_in_EBV-_gastric_tumors
Genes (16): AIF1, CCND1, CCNE1, CCNK, CSF2, DBI, E2F2, E2F3, EIF4E, ETS1, IL15, KRAS, MRTFA, MYC, SREBF2, TCF7L2

Column: ppat.1008071.s010.docx-0-Gene
Caption: within an EBV cell line expressing one form of the spliced BART lnc RNAs (**S6 Table**)  Correlation with potential BARTlnc targets.List of genes changed at least 1.5 fold in the EBV+ cell lines, EBV+ tumors and the BART cell line [11] when compared to the EBV- control. P values and fold changes are denoted.(DOCX)  Click here for additional data file
Genes (26): CEACAM5, CXCL1, DGKD, FUT1, GALNT3, LCN2, MAMSTR, MPP2, MSLN, MUC1, NTN4, PALD1, PELI3, PTPRH, RNF144B, S1PR2, SACK1E, SERPINA3, SH3BGRL2, SLPI, SNRNP25, TFF1, TMPRSS3, TRIM36, TSPAN9, UNC119
